Source: Rummagene, which extracts columns of genes from supplementary tables. Genes are given as human symbols even where the study used another organism, and not in the table's order.

Genes (5): ATAD5, ATG10, EXO1, RIN3, SETBP1
Column: nihms664248.nxml--Genes_within
Caption: without phasing (See Online Methods). Fifteen loci remained associated with breast cancer at P<5×10−8 (**Table 1**)  Results for the 15 regions with combined P<5×10−8. Results are shown for the strongest associated variant in the regionLOC10028814, NBPF10, RNF115-EXO1ATG10FLJ43663LINC00536RIN3ATAD5SETBP1

Genes (120): ADAP2, AKAP9, ALS2CL, ANKIB1, ANKRD34A, ANKRD35, ANP32E, APH1A, ATAD5, ATG10, ATXN7, BOLA1, C1orf54, CA14, CCDC12, CCR2, CCR5, CCRL2, CD160, CHGA, CHML, CIART, CPD, CPSF2, CRLF3, CYP51A1, EIF3H, EVI2A, EVI2B, EXO1, FBXL7, FCGR1A, FH, GATAD1, GOLGA5, GOLPH3, GOSR1, GPX5, H2AC20, H2AC21, H2BC21, HJV, ITGA10, ITPK1, KIF9, KLF14, KLHL18, KMO, KRIT1, LGMN, LIX1L, LRRC2, LTF, MAP1LC3C, MARCHF11, MKLN1, MRPS21, MTERF1, MTMR11, MTMR12, MYL3, MYO10, NBEAL2, NBPF11, NF1, NPR3, OMG, OPN3, OR11A1, OR12D2, OR12D3, OR14J1, OR2B3, OR2H1, OR2J2, OR2J3, OR2W1, OTUD7B, PDZD2, PEX1, PEX11B, PIAS3, PLD5, PLEKHO1, POLR3C, POLR3GL, PRICKLE2, PRPF3, PRSS50, PSMD6, PTH1R, RBM48, RBM8A, RETREG1, RIN3, RNF115, RNF135, RPS23, RTP3, SCAND3, SETBP1, SETD2, SF3B4, SLC24A4, SNTN, SSBP2, SUB1, SV2A, SYNPR, TEFM, THOC7, TMIE, TRIM27, TSGA13, TXNIP, VPS45, WDR64, ZFR, ZNF311, ZNF622
Column: NIHMS664248-supplement-3.xlsx-results-table-Gene

Paper: PMC4549775
